Paper: PMC9176071
Gene lists read by software from the paper's tables and supplementary files (Rummagene). Names were converted to human gene symbols, whatever the organism studied; row order is not kept.

Column: JHA2-2-628.nxml--Kinase
Caption: Acalabrutinib and its active metabolite, ACP‐ **5**  Potency of acalabrutinib measured in an IC50 inhibition kinase studyBTKITKTECBMXTXKBLKERBB2ERBB4EGFRJAK3
Genes (10): BLK, BMX, BTK, EGFR, ERBB2, ERBB4, ITK, JAK3, TEC, TXK
